Paper: PMC3458927
Gene lists read by software from the paper's tables and supplementary files (Rummagene). Names were converted to human gene symbols, whatever the organism studied; row order is not kept.

Column: 1471-2407-12-329.nxml--Gene
Caption: Microdissection of ovarian tumor cells from frozen tissues (19 high-grade serous, **5**)  Primer sequences used in the quantitative reverse transcription-polymerase chain reactionsALDH1A1ALDH1A3ALDH1B1ALDH3A1ALDH3A2ALDH3B1ALDH7A1Cyclophilin A
Genes (7): ALDH1A1, ALDH1A3, ALDH1B1, ALDH3A1, ALDH3A2, ALDH3B1, ALDH7A1
